Paper: PMC9929281
Source: Rummagene, which extracts columns of genes from supplementary tables. Genes are given as human symbols even where the study used another organism, and not in the table's order.

Column: fimmu-14-1087925.nxml--mRNA
Caption: urine, meniscus, and macrophages, among other factors. These potential mRNA-based biomarkers are summarized in **Table 1**  Potential mRNA biomarkers for RASLAMF6MAGE-1CD40LFPGSADORA3ALKBH5, FTO, YTHDF2IL-38HLA-DPIL-10NLRP3, CARD8TGR5HDACYTHDF2SOCS1ABCG2IL-32TTPTGFBR2CD26SIGIRRHK2RRM2FURINIL-35Sema3ALAMR1RPN2IL-37SEMA
Genes (22): RPN2 DPP4 CD40LG RPSA RRM2 ADORA3 ABCG2 YTHDF2 SIGIRR GPBAR1 FURIN IL37 SOCS1 HDAC9 SLAMF6 IL10 TGFBR2 HK2 FPGS SEMA6A IL38 HLA-DPB1
